Paper: PMC9587226 (part 2 of 3)
Gene lists read by software from the paper's tables and supplementary files (Rummagene). Names were converted to human gene symbols, whatever the organism studied; row order is not kept.

Column: 41467_2022_33806_MOESM12_ESM.xlsx-Figure_2a-Unnamed_0
Genes (18): GALNT1, GALNT10, GALNT11, GALNT12, GALNT13, GALNT14, GALNT15, GALNT16, GALNT17, GALNT18, GALNT2, GALNT3, GALNT4, GALNT5, GALNT6, GALNT7, GALNT8, GALNT9

Column: 41467_2022_33806_MOESM5_ESM.xlsx-GALNT1_Glycoproteome-Gene
Caption: clones of the individual GalNAc-T KOs, were subjected to an isobaric labeling-based quantitative glycoproteomics approach**2**  Supplementary Dataset 2
Genes (515): A2ML1, ABCA12, ABI3BP, ADAM10, ADAM15, ADAMTS1, ADAMTS7, ADAMTSL1, ADCY8, ADM, AEBP1, AGR2, AGRN, ALG9, AMMECR1L, ANKRD16, APLP2, APOE, APP, ARB2A, AREG, ARSA, ASPH, ATF6B, ATRN, B2M, B3GALNT1, B3GALT6, B3GAT3, B3GNT7, B3GNT9, B4GALNT3, B4GALT1, B4GALT3, B4GALT4, B4GALT7, BACE2, BCAP29, BET1, BMP1, BMPR1A, BPNT2, BSG, C19orf33, C1GALT1, C5orf15, CA9, CALCRL, CALU, CAMP, CANT1, CANX, CCBE1, CCDC134, CCDC47, CCDC7, CCDC80, CCN1, CCN2, CD164, CD276, CD320, CD44, CD46, CD59, CD68, CD9, CD99, CDC50A, CDCP1, CDH1, CDH13, CDH3, CELSR1, CGREF1, CHD9, CHPF, CHPF2, CHST11, CHST12, CHST14, CHST15, CHSY1, CHSY3, CKAP4, CLCA2, CLN3, CLPTM1, CLSTN3, CNPY2, CNTN1, COL12A1, COL17A1, COL18A1, COL4A2, COL7A1, COLGALT1, CPD, CREB3L4, CRELD2, CRIM1, CRY1, CST3, CTSC, CTSD, CUTA, CX3CL1, DAG1, DCBLD1, DCBLD2, DCD, DDOST, DDR1, DIPK1A, DKK1, DKK3, DMKN, DNAJB11, DNAJC15, DNAJC3, DPP9, DSCAM, DSE, DSG2, DSG3, EBP, ECM1, EDEM1, EDN1, EFCAB14, EFNA1, EFNB1, EFNB2, EFNB3, EGFR, EIF2AK3, ENDOD1, ENG, ENTPD6, ENTPD7, EPHA1, ERAP1, ERCC5, ERGIC2, ERGIC3, ERLEC1, ERLIN2, ERO1A, ERP44, EXOC3L4, EXT1, EXT2, EXTL2, EXTL3, F11R, F2RL1, F3, FAM174A, FAM20C, FAM3A, FAM3C, FAS, FAT1, FAT4, FBN2, FCRLA, FGFBP1, FGFR3, FICD, FJX1, FKBP11, FKRP, FKTN, FLRT2, FLRT3, FN1, FNDC10, FRRS1, FSTL1, FUT8, FXYD5, FZD2, FZD3, FZD6, GAL3ST4, GALNT1, GALNT10, GALNT11, GALNT12, GALNT14, GALNT2, GALNT3, GALNT5, GALNT6, GALNT7, GANAB, GASK1B, GCNT1, GGCX, GINM1, GLCE, GLG1, GLT8D1, GNPTAB, GNPTG, GOLIM4, GOLM1, GOLM2, GORASP2, GPC1, GPR107, GPR108, GPR157, GRN, GXYLT1, GXYLT2, H1-7, HEG1, HILPDA, HLA-C, HPX, HS2ST1, HS6ST1, HSP90B1, HSPA5, HSPG2, HYOU1, IGF1R, IGFBP2, IGFBP6, IGFBP7, IGSF22, IKBIP, IL15RA, INHBA, ITGA3, ITGA5, ITGA6, ITGAV, ITGB1, ITGB4, ITGB5, ITGB6, ITIH4, JAG1, JTB, KIAA0319L, KIAA2013, KIRREL1, KITLG, KRTDAP, L1CAM, LAD1, LAMA3, LAMB1, LAMB3, LAMC1, LAMC2, LAMP1, LAMP2, LAMP3, LARGE2, LDHD, LDLR, LFNG, LGALS3BP, LIPG, LMAN1, LMAN2, LNPEP, LPCAT4, LRFN3, LRP1, LRP10, LRP11, LRP12, LRP4, LRP8, LRPAP1, LRRC8A, LRRC8D, LSR, LTBP1, LTBP2, LTBP3, LTBR, LY6E, LYPD3, LYPD6B, LYSMD3, MAN1A1, MAN1A2, MAN1B1, MAN2A1, MAN2A2, MAN2B2, MANEA, MATN2, MAVS, MCAM, MCFD2, MEGF9, MESD, MFSD12, MGAT1, MGAT2, MGAT4B, MGAT5, MIA3, MINPP1, MMP10, MMP14, MMP15, MPPE1, MPV17L2, MRC2, MST1R, MTDH, MXRA5, MYBBP1A, MYDGF, NCOR1, NDST1, NECTIN1, NECTIN2, NENF, NID1, NLGN4X, NMB, NOMO2, NOTCH2, NPDC1, NPNT, NRG1, NRP1, NRP2, NSG1, NT5E, NUCB1, NUCB2, ODAPH, OLFML2A, OPCML, OS9, P3H2, P4HA1, P4HB, P4HTM, PAM, PCDH1, PCSK1N, PCSK9, PDIA3, PDIA4, PDIA6, PDPN, PEX13, PI3, PIGO, PLAU, PLEK2, PLTP, PLXNB1, PNPLA6, PODXL2, POFUT3, POFUT4, POMGNT1, POSTN, PPIB, PPM1L, PRCP, PRDX4, PRKCSH, PRNP, PROM2, PRRT3, PRSS8, PSAP, PTGFRN, PTGS2, PTHLH, PTK7, PTPRA, PTPRG, PTPRM, PTPRZ1, PTTG1IP, PXYLP1, QPCTL, QSOX1, QSOX2, RABGAP1, RABGAP1L, RFNG, RIN3, ROBO1, ROR1, RPN1, RPN2, RRBP1, RTN4RL1, RXYLT1, S1PR1, SBSN, SCAP, SDC1, SDC3, SDC4, SDF4, SDK2, SEC16A, SEL1L, SEL1L3, SELENOS, SELENOT, SEMA4B, SEMA4D, SERINC3, SERPINB2, SFRP1, SHISA5, SHROOM2, SHROOM3, SIGLEC10, SIL1, SLC10A3, SLC1A5, SLC22A17, SLC29A1, SLC35B2, SLC38A10, SLC39A1, SLC39A10, SLC39A13, SLC39A6, SLC39A9, SLC52A3, SLC61A1, SLC9A1, SLC9D1, SMO, SORL1, SPINK5, SPINT1, SPINT2, SPOCK1, SPRR1A, SPRR1B, SPRR2D, ST3GAL3, ST6GAL1, ST6GALNAC1, ST6GALNAC2, STAU1, STIM1, STIMATE, SUCO, SUMF2, SUN1, TACSTD2, TAPBP, TCTN3, TENM2, TENM3, TFRC, TGFBR2, TGFBR3, TGOLN2, THBS1, THBS2, THSD4, TM2D3, TM9SF2, TM9SF4, TMED10, TMED2, TMED4, TMED5, TMEM106B, TMEM132A, TMEM154, TMEM161A, TMEM165, TMTC3, TMX1, TMX4, TNFRSF10B, TNFRSF14, TNFRSF21, TNFSF10, TP53I13, TPBG, TPP1, TPST1, TPST2, TRUB2, TSC2, TXNDC11, TXNDC15, TXNDC5, UGGT1, UGGT2, ULBP2, ULBP3, UST, UXS1, VCAN, VPS8, XG, XXYLT1, XYLT1, XYLT2, YIPF3, ZFP90

Column: 41467_2022_33806_MOESM5_ESM.xlsx-GALNT1_TargetList-Gene
Caption: clones of the individual GalNAc-T KOs, were subjected to an isobaric labeling-based quantitative glycoproteomics approach**2**  Supplementary Dataset 2
Genes (49): ADAM10, ADAM15, AREG, ASPH, BSG, C19orf33, CCDC134, CD44, CKAP4, EGFR, ERLIN2, EXTL3, FGFBP1, FZD6, GLG1, GOLM1, GXYLT1, HSP90B1, HSPG2, HYOU1, IGF1R, IGFBP2, KIAA0319L, LAMB3, LAMC1, LMAN1, LRRC8D, LTBP1, MAN1B1, MIA3, NENF, NUCB1, PDIA3, PRDX4, PRKCSH, PTTG1IP, RPN1, SDF4, SEL1L, SLC9A1, SORL1, SPINT2, SPRR2D, SUN1, TGOLN2, TMED10, TMED2, TXNDC5, ULBP2

Column: 41467_2022_33806_MOESM5_ESM.xlsx-GALNT1_Glycosecretome-Gene; 41467_2022_33806_MOESM5_ESM.xlsx-GALNT2_Glycosecretome-Gene
Caption: clones of the individual GalNAc-T KOs, were subjected to an isobaric labeling-based quantitative glycoproteomics approach**2**  Supplementary Dataset 2
Genes (219): A2ML1, ADAM10, ADAM15, ADAMTS1, ADAMTS7, ADAMTSL1, ADM, AGRN, APLP2, APOE, APP, AREG, B2M, B3GAT3, B3GNT7, B3GNT9, B4GALT1, B4GALT4, B4GALT7, BOC, BPNT2, C3, CALU, CANT1, CCBE1, CCN2, CD44, CD99, CDCP1, CDH13, CDH3, CHST14, CHSY3, CKAP4, CLSTN1, CLSTN3, COL12A1, COL17A1, COL5A3, CRIM1, CST3, CTSD, CUTA, DAG1, DCBLD1, DCBLD2, DDR1, DENND3, DKK1, DKK3, DSE, DSG2, ECM1, EDN1, EFNA1, EFNA5, EFNB1, EFNB2, EGFL7, EIF2AK3, ERP44, ETV3, EXTL2, F11R, FAM3A, FAM3C, FAP, FBN2, FCGRT, FGFBP1, FJX1, FLRT2, FLRT3, FN1, FSTL1, FUT3, FZD3, FZD6, GABRQ, GALNT10, GALNT2, GALNT5, GALNT6, GALNT7, GCNT1, GLG1, GOLIM4, GOLM1, GPC1, GREM1, GRN, HEG1, HLA-B, HMCN1, HPX, HS6ST1, HSPA5, HSPG2, IGF2, IGFBP2, IGFBP3, IGFBP4, IGFBP6, IGFBP7, IL6, INHBA, ITIH4, JAG1, JARID2, KITLG, KLK5, L1CAM, LAMA3, LAMB1, LAMB3, LAMC1, LAMC2, LARGE2, LDLR, LGALS3BP, LIPG, LRP1, LSR, LTBP1, LTBP2, MAN1A2, MAN1B1, MAN2A1, MANEA, MATN2, MATN3, MCAM, MCFD2, MESD, MFAP2, MGAT1, MGAT2, MINPP1, MMP1, MMP10, MMP14, MRC2, MSLN, MXRA5, NECTIN1, NECTIN2, NENF, NID1, NRG1, NRP1, NUCB1, NUCB2, OLFML2A, OS9, P4HB, PAM, PCSK1N, PCSK9, PDGFA, PDIA4, PGLYRP2, PI3, PIK3IP1, PIWIL3, PLAU, PLTP, PLXNB1, POMC, PRCP, PRKCSH, PSAP, PTGFRN, PTHLH, PTPRF, PTPRZ1, PXDN, QPCT, QSOX1, RFNG, ROBO1, ROR1, RTN4RL1, SDC1, SDC4, SEMA4D, SEMA4F, SERPINA5, SERPINB7, SERPINE1, SERPINE2, SFRP1, SHISA5, SIL1, SIRPA, SLC38A10, SLITRK6, SMIM3, SMOC1, SPINT1, SPOCK1, STAU1, STC2, STK36, TF, TFRC, THBS1, THBS2, TNFRSF21, TPST1, TPST2, TXNDC15, VCAN, VEGFC, VWA1, XRCC1, XXYLT1, XYLT1, XYLT2, ZNF217

Column: 41467_2022_33806_MOESM5_ESM.xlsx-GALNT2_Glycoproteome-Gene
Caption: clones of the individual GalNAc-T KOs, were subjected to an isobaric labeling-based quantitative glycoproteomics approach**2**  Supplementary Dataset 2
Genes (546): A2ML1, ABCA7, ABI3BP, ADAM10, ADAM15, ADAMTS1, ADAMTS7, ADAMTSL1, ADGRE2, ADM, AGR2, AGRN, AHNAK2, ALG9, ANGPTL4, ANPEP, APMAP, APOE, APOL1, APP, ARB2A, AREG, ARSA, ATF6B, ATP1B1, ATRN, AUP1, AXL, B2M, B3GALNT1, B3GALT6, B3GAT3, B3GNT9, B4GALNT3, B4GALT1, B4GALT2, B4GALT3, B4GALT4, B4GALT5, B4GALT7, BACE2, BMP1, BMPR1A, BPNT2, BSG, C19orf33, C1GALT1, C3, C5orf15, CALCRL, CALU, CANT1, CANX, CASD1, CCBE1, CCDC126, CCDC134, CCDC80, CCN1, CCN2, CD164, CD276, CD320, CD44, CD59, CD68, CD9, CD99, CDC50A, CDCP1, CDH1, CDH13, CDH3, CHPF, CHST11, CHST12, CHST14, CHST15, CHST3, CHSY1, CHSY3, CKAP4, CLN3, CLPTM1, CMPK2, CNPY2, CNPY3, CNTN1, COL12A1, COL17A1, COL4A2, COL7A1, COLGALT1, CPD, CPSF1, CREB3L4, CRELD2, CRIM1, CRY1, CSGALNACT2, CST3, CTC1, CTNS, CTSC, CTSD, CX3CL1, CYB5D2, DAG1, DCBLD1, DCBLD2, DDOST, DEPDC5, DIPK1A, DKK1, DKK3, DMKN, DNAJC1, DNER, DSC2, DSC3, DSCAM, DSE, DSG2, DSG3, DSP, EBAG9, EBP, ECM1, EDEM1, EDN1, EFCAB14, EFEMP1, EFNA1, EFNB1, EFNB2, EFNB3, EGFR, EIF2AK3, EMB, ENDOD1, ENG, ENTPD6, ENTPD7, EPHA1, EPHA2, ERAP1, EREG, ERGIC2, ERGIC3, ERLEC1, ERLIN2, ERP44, EXT2, EXTL2, EXTL3, F11R, F13A1, F2RL1, F3, FAM20C, FAM3A, FAM3C, FAP, FAS, FAT1, FAT2, FAT4, FBN2, FCRLA, FGFBP1, FGFR3, FICD, FJX1, FKBP11, FKRP, FKTN, FLRT2, FLRT3, FN1, FSTL1, FUT3, FUT8, FXYD5, FZD2, FZD6, GAL3ST4, GALNT1, GALNT10, GALNT11, GALNT12, GALNT2, GALNT3, GALNT5, GALNT6, GALNT7, GAS6, GASK1B, GBGT1, GGCX, GINM1, GLCE, GLG1, GLT8D1, GNPTAB, GNPTG, GOLIM4, GOLM1, GOLM2, GORASP2, GPC1, GPR107, GPR108, GPR157, GRIN2A, GRN, GSN, GXYLT1, GXYLT2, HBEGF, HEG1, HEPHL1, HILPDA, HLA-B, HLA-E, HNRNPU, HPX, HS2ST1, HS6ST1, HSP90B1, HSPA5, HSPA8, HSPG2, HYOU1, ICAM1, IGF1R, IGF2R, IGFBP2, IGFBP3, IGFBP6, IGFBP7, IGSF8, IKBIP, INHBA, ITGA3, ITGA5, ITGA6, ITGAV, ITGB1, ITGB4, ITGB5, ITGB6, ITIH4, ITPR2, JAG1, JTB, KCNQ5, KIAA0319L, KIAA1549, KIAA1549L, KIAA2013, KRT37, KRT5, KRTDAP, LACRT, LAD1, LAMA3, LAMB1, LAMB3, LAMC1, LAMC2, LAMP1, LAMP2, LAMP3, LARGE2, LDLR, LFNG, LGALS3BP, LIPG, LMAN1, LMAN2, LMLN, LNPEP, LPCAT4, LRFN3, LRFN4, LRIG1, LRP1, LRP11, LRP12, LRP4, LRP8, LRPAP1, LRRC8D, LSR, LTBP1, LTBP2, LTBP3, LTBR, LYPD3, LYPD6B, LYSMD3, MAN1A1, MAN1A2, MAN1B1, MAN2A1, MAN2A2, MANEA, MAP4, MAVS, MCAM, MCFD2, MEGF8, MEIOC, MESD, MET, MGAT1, MGAT2, MGAT4B, MIA3, MINPP1, MMP14, MMP15, MOGS, MRC2, MST1R, MTHFD1L, MXRA5, MYDGF, NDST1, NECTIN1, NECTIN2, NECTIN3, NEK9, NENF, NID1, NIPA1, NLGN2, NLGN4X, NMNAT2, NOMO2, NOTCH2, NPC1, NPDC1, NRG1, NRP1, NRP2, NSG1, NT5E, NTM, NUCB1, NUCB2, OLFML2A, OS9, P3H2, P4HA1, P4HB, P4HTM, PAM, PCDH1, PCSK1N, PCSK9, PDCD1LG2, PDGFA, PDGFB, PDIA3, PDIA4, PDIA6, PDPN, PGAP4, PI3, PIGK, PIGO, PIGX, PIK3IP1, PLAU, PLP2, PLTP, PLXNA3, PLXNB2, PNPLA6, PODXL, POFUT3, POFUT4, POMC, POMGNT1, POSTN, PPIB, PRCP, PRDX4, PRKCSH, PRNP, PSAP, PTGFRN, PTGS2, PTHLH, PTK7, PTPRF, PTPRG, PTPRZ1, PTTG1IP, PXYLP1, QSOX1, QSOX2, RABGGTA, RFNG, RGMB, ROBO1, ROR1, RPN1, RPN2, RRBP1, RTN4RL1, RXYLT1, S1PR1, SBSN, SCAP, SDC1, SDC3, SDC4, SDF2L1, SDF4, SDK2, SEL1L, SELENOS, SELENOT, SEMA3F, SEMA4B, SEMA4D, SERINC3, SERPINB2, SERPINE2, SERPINH1, SFRP1, SIL1, SLC10A3, SLC1A5, SLC22A23, SLC29A1, SLC35B2, SLC37A1, SLC38A10, SLC38A5, SLC39A1, SLC39A10, SLC39A13, SLC39A6, SLC39A9, SLC3A2, SLC44A1, SLC52A3, SLC9A1, SLITRK5, SMO, SMOC1, SORL1, SPDYE2, SPINT1, SPINT2, SPOCK1, SPPL3, SPRING1, SPRR1A, SPRR1B, SPRR2D, SPRR3, SSR2, ST14, ST3GAL2, ST3GAL3, ST6GAL1, ST6GALNAC1, ST6GALNAC2, STAU1, STC2, STIM1, STIMATE, SUCO, SUMF2, SUN1, SYPL1, TACSTD2, TAPBP, TCTN3, TENM2, TENM3, TFRC, TGFBR2, TGOLN2, THBS1, THBS2, THSD4, TICAM2, TM2D3, TM9SF2, TM9SF4, TMED10, TMED2, TMED3, TMED4, TMED5, TMED7-TICAM2, TMED9, TMEM131, TMEM131L, TMEM132A, TMEM154, TMEM161A, TMEM165, TMEM230, TMEM44, TMTC3, TMUB1, TMX1, TMX4, TNC, TNFRSF10A, TNFRSF10B, TNFRSF10C, TNFRSF10D, TNFRSF14, TNFRSF21, TNFRSF6B, TNFSF10, TOP6BL, TP53I13, TPBG, TPST1, TPST2, TSKU, TXNDC15, TXNDC5, UGGT1, UGGT2, ULBP2, ULBP3, USP34, UST, UXS1, VCAN, VLDLR, VWA5A, XRCC1, XXYLT1, XYLT1, XYLT2, YIPF3

Column: 41467_2022_33806_MOESM5_ESM.xlsx-GALNT2_TargetList-Gene
Caption: clones of the individual GalNAc-T KOs, were subjected to an isobaric labeling-based quantitative glycoproteomics approach**2**  Supplementary Dataset 2
Genes (131): AGRN, ALG9, APP, ATP1B1, B4GALT3, B4GALT4, C5orf15, CANX, CCN1, CCN2, CD44, CDC50A, CDH3, CHPF, CHPF2, CHST14, CHSY1, CKAP4, CLPTM1, COL17A1, COL4A2, COLGALT1, CRIM1, CSGALNACT2, CTSD, DAG1, DNAJC1, DSE, DSG2, DSG3, EIF2AK3, EPHA1, ERGIC2, EXT2, F11R, F3, FAM3C, FAT1, FJX1, FKRP, FN1, FSTL1, GALNT10, GALNT14, GALNT3, GALNT5, GASK1B, GGCX, GLCE, GNPTAB, GNPTG, GOLM1, GORASP2, GPR108, GRN, HSP90B1, HSPA8, IGFBP2, ITGA5, ITGB6, ITPR2, JAG1, KIAA2013, LAD1, LAMA3, LAMB3, LAMC2, LARGE2, LGALS3BP, LIPG, LMAN2, LRP1, LRP4, LSR, LTBP1, LTBP2, MAN1A1, MAN1B1, MCAM, MESD, MET, MIA3, MMP14, MRC2, MTHFD1L, NDST1, NECTIN2, NECTIN3, NOTCH2, NRG1, NRP2, NT5E, NTM, NUCB2, OS9, P3H2, P4HB, PAM, PGAP4, PLAU, PODXL, POFUT4, PPIB, PRCP, PSAP, PTGS2, PTPRF, ROBO1, SDC1, SDF2L1, SDF4, SELENOS, SLC29A1, SLC35B2, SLC38A10, SLC39A1, SLC39A10, SLC3A2, SORL1, TENM2, TGFBR2, TGOLN2, THBS1, TM9SF2, TM9SF4, TMED10, TMED4, TMEM161A, TMTC3, TNFRSF21, TNFRSF6B

Column: 41467_2022_33806_MOESM5_ESM.xlsx-GALNT3_Glycoproteome-Gene
Caption: clones of the individual GalNAc-T KOs, were subjected to an isobaric labeling-based quantitative glycoproteomics approach**2**  Supplementary Dataset 2
Genes (413): A2ML1, ABI3BP, ADAM10, ADAM15, ADAMTS1, ADAMTSL1, AGR2, AGRN, AKAP1, ANGPTL4, APLP2, APMAP, APOE, APP, AREG, ARHGAP22, ARSA, ATF6, ATF6B, ATP1B1, AXL, B2M, B3GALNT1, B3GALT6, B3GAT3, B3GNT7, B3GNT9, B4GALT3, B4GALT4, B4GALT6, B4GALT7, BACE2, BCAP29, BMP1, BMPR1A, BPNT2, BSG, C11orf24, CALU, CANX, CCBE1, CCDC134, CCDC47, CCDC80, CCN1, CCN2, CD164, CD276, CD320, CD44, CD59, CD68, CD99, CDC50A, CDCP1, CDH13, CDH3, CELSR1, CGREF1, CHPF, CHPF2, CHST12, CHSY1, CKAP4, CLN3, CNPY3, CNTN1, COL12A1, COL17A1, COL4A2, COL5A3, COL7A1, COLGALT1, CPD, CPSF1, CREB3L4, CRELD2, CRIM1, CRY1, CTC1, CTSC, CTSD, CYB5D2, DAG1, DCBLD1, DCBLD2, DKK1, DKK3, DMKN, DNAAF5, DSC3, DSCAM, DSE, DSG3, ECM1, EDN1, EFCAB14, EFNA1, EFNB1, EFNB2, EGFR, EIF2AK3, EMB, ENDOD1, ENTPD4, ENTPD7, ERGIC2, ERGIC3, ERLIN2, ERP44, EXT2, EXTL3, F11R, F2RL1, F3, FAM20C, FAM3A, FAM3C, FAT1, FAT2, FBN2, FCRLA, FGFBP1, FJX1, FKBP11, FKRP, FLRT2, FLRT3, FN1, FUT8, FXYD5, FZD3, FZD6, GAA, GAL3ST4, GALNT1, GALNT10, GALNT11, GALNT12, GALNT14, GALNT2, GALNT3, GALNT5, GALNT6, GALNT7, GAS6, GASK1B, GGCX, GINM1, GLG1, GLT8D1, GNPTAB, GNPTG, GNS, GOLIM4, GOLM1, GOLM2, GORASP2, GPC1, GPC6, GPR107, GPR108, GPR180, GRN, HBEGF, HEG1, HES3, HPX, HS2ST1, HS3ST3B1, HSP90B1, HSPA5, HSPA8, HSPG2, HYOU1, ICAM1, IGF1R, IGF2R, IGFBP2, IGFBP6, IGFBP7, IGSF22, IKBIP, IL15RA, INHBA, ITGA2, ITGA3, ITGA5, ITGA6, ITGAV, ITGB1, ITGB6, ITIH4, JAG1, KIAA0319L, KIAA2013, KIRREL1, KRT6B, LACRT, LAMA3, LAMA5, LAMB1, LAMB3, LAMC1, LAMC2, LAMP1, LAMP2, LAMP3, LARGE2, LDLR, LFNG, LGALS3BP, LIPG, LMAN1, LNPEP, LPCAT4, LRFN3, LRP1, LRP11, LRP12, LRP4, LRP8, LRPAP1, LRRC15, LRRC8D, LSR, LTBP1, LTBP2, LTBP3, LTBR, LYPD3, LYSMD3, MAN1A1, MAN1A2, MAN1B1, MAN2A2, MANEA, MATN3, MAVS, MCAM, MEGF8, MEGF9, MESD, MGAT1, MGAT2, MGAT4B, MIA3, MINPP1, MMP14, MMP15, MMP2, MRC2, MST1R, MXRA5, MYO18A, NECTIN1, NENF, NID1, NIPA1, NLGN2, NOMO2, NOP58, NPDC1, NPNT, NRP1, NRP2, NSG1, NT5E, NTM, NUCB1, NUCB2, OLFML2A, ORAI3, OS9, P3H2, P4HA1, P4HA2, P4HB, PAM, PCSK1N, PCSK9, PDIA3, PDIA4, PDIA6, PDPN, PI3, PIGX, PLOD1, PLOD2, PLOD3, PLTP, PLXNA3, PLXNB1, PNPLA6, POFUT3, POFUT4, POMGNT1, PPIB, PRCP, PRDX4, PRKCSH, PSAP, PTGFRN, PTGS2, PTHLH, PTK7, PTPRA, PTPRF, PTPRG, PTPRZ1, PXYLP1, QSOX1, QSOX2, RFNG, RIN3, ROBO1, ROR1, ROR2, RPN2, RTN4RL1, RXYLT1, S1PR1, SBSN, SDC1, SDC3, SDC4, SDF4, SEL1L, SEL1L3, SEMA3F, SEMA4D, SERINC3, SERPINE2, SERPINH1, SFRP1, SGCE, SIL1, SLC35B2, SLC38A10, SLC38A5, SLC39A13, SLC39A6, SLC61A1, SLC9A1, SLC9D1, SMO, SORL1, SOX6, SPAG4, SPINK5, SPINT1, SPINT2, SPOCK1, SPPL3, SPRR1A, SPRR1B, SSR2, ST3GAL2, ST3GAL3, ST6GAL1, ST6GALNAC2, STC2, STIM1, STIMATE, SUCO, SUMF2, SUN1, SYPL1, TCTN3, TENM3, TFRC, TGFBI, TGFBR2, TGOLN2, THBS1, THBS2, THSD4, TM2D3, TM9SF2, TM9SF4, TMED10, TMED2, TMED5, TMED9, TMEM106B, TMEM131, TMEM165, TMEM230, TMTC3, TMX3, TMX4, TNFRSF10B, TNFRSF10C, TNFRSF10D, TNFRSF21, TNFRSF6B, TOP6BL, TP53I13, TPST1, TPST2, TXNDC15, TXNDC5, UGGT1, ULBP3, UST, UXS1, VCAN, VLDLR, XG, XXYLT1, XYLT1, XYLT2, YIPF3

Column: 41467_2022_33806_MOESM5_ESM.xlsx-GALNT3_TargetList-Gene
Caption: clones of the individual GalNAc-T KOs, were subjected to an isobaric labeling-based quantitative glycoproteomics approach**2**  Supplementary Dataset 2
Genes (22): AGR2, B2M, CANX, CD320, CNTN1, EXT2, FAT1, HSPA5, IGFBP7, ITGA6, ITGB1, JAG1, LAMA5, LAMC2, LRP4, LRPAP1, LRRC8D, PDIA4, SERPINH1, SLC9D1, TMTC3, TNFRSF21

Column: 41467_2022_33806_MOESM5_ESM.xlsx-GALNT6_Glycoproteome-Gene
Caption: clones of the individual GalNAc-T KOs, were subjected to an isobaric labeling-based quantitative glycoproteomics approach**2**  Supplementary Dataset 2
Genes (482): A2ML1, ABCA12, ABI3BP, ACTR5, ADAM10, ADAM15, ADAMTS1, ADAMTS7, ADAMTSL1, ADM, AGR2, AGRN, ALG9, ANKRD24, APLP2, APOE, APP, ARB2A, AREG, ARSA, ATF6B, ATP1B1, AUP1, B2M, B3GALNT1, B3GALT6, B3GNT9, B4GALNT3, B4GALT1, B4GALT2, B4GALT3, B4GALT4, B4GALT7, BACE2, BBIP1, BCAM, BCAP29, BMP1, BMPR1A, BPNT2, C1GALT1, C5orf15, CALU, CANT1, CANX, CCBE1, CCDC134, CCDC47, CCDC80, CCN1, CCN2, CD164, CD276, CD320, CD44, CD46, CD59, CD68, CD9, CD99, CD99L2, CDC50A, CDCP1, CDH13, CDH3, CELSR1, CGREF1, CHPF, CHPF2, CHST12, CHST15, CHSY1, CHSY3, CKAP4, CLCA2, CLN3, CLPTM1, CNPY2, CNTN1, COL12A1, COL17A1, COL18A1, COL27A1, COL4A2, COL7A1, COLGALT1, CPD, CRIM1, CSF2, CSGALNACT2, CST3, CTSC, CTSD, CUTA, CYB5D2, DAG1, DCBLD1, DCBLD2, DDOST, DIPK1A, DKK1, DKK3, DLGAP5, DMKN, DNAJB11, DNAJC15, DNER, DSC2, DSE, DSG2, DSG3, EBP, ECM1, EDN1, EFCAB14, EFNA1, EFNB1, EFNB2, EFNB3, EGFR, EIF2AK3, ENDOD1, ENTPD4, ENTPD6, ENTPD7, EPHA1, EPHB3, ERAP1, ERGIC2, ERGIC3, ERLEC1, ERLIN1, ERLIN2, ERP44, EXT1, EXT2, EXTL2, EXTL3, F11R, F2RL1, F3, FAM20C, FAM3A, FAM3C, FAS, FAT1, FBLN2, FBN2, FCRLA, FGFBP1, FGFR3, FICD, FJX1, FKBP11, FKRP, FLRT2, FLRT3, FN1, FRRS1, FSTL1, FUT3, FUT8, FXYD5, FZD3, FZD6, GAL3ST4, GALNT1, GALNT10, GALNT11, GALNT12, GALNT14, GALNT2, GALNT3, GALNT5, GALNT6, GALNT7, GAS6, GASK1B, GCNT1, GGCX, GINM1, GLCE, GLG1, GLT8D1, GNPTAB, GNPTG, GNS, GOLIM4, GOLM1, GOLM2, GORASP2, GPC1, GPC6, GPR107, GPR108, GPR157, GPR180, GRN, GSN, GXYLT1, GXYLT2, HBEGF, HEG1, HILPDA, HNRNPU, HPX, HRNR, HS2ST1, HSP90B1, HSPA5, HSPG2, HYOU1, ICAM1, ICAM4, IGF1R, IGFBP2, IGFBP6, IGFBP7, IGSF22, IKBIP, IL15RA, IL6ST, INHBA, ITGA3, ITGA5, ITGA6, ITGAV, ITGB1, ITGB5, ITGB6, ITIH4, ITPR2, JAG1, KIAA0319L, KIAA1549L, KIAA2013, KIRREL1, KRTDAP, LAD1, LAMA3, LAMB1, LAMB3, LAMC1, LAMC2, LAMP1, LAMP2, LAMP3, LARGE2, LDLR, LIPG, LMAN1, LNPEP, LRFN3, LRP1, LRP10, LRP11, LRP12, LRP4, LRP8, LRPAP1, LRRC8A, LRRC8D, LSR, LTBP1, LTBP2, LTBP3, LYPD3, LYPD6B, LYSMD3, MAN1A1, MAN1A2, MAN1B1, MAN2A1, MAN2A2, MANEA, MATN2, MAVS, MCAM, MCFD2, MEGF9, MESD, MFSD12, MGAT1, MGAT2, MGAT4B, MIA3, MINPP1, MMP10, MMP14, MMP15, MOGS, MPP1, MRC2, MSLN, MUC15, MXRA5, MYDGF, NDST1, NECTIN1, NECTIN2, NENF, NID1, NLGN4X, NMB, NOLC1, NOMO2, NPDC1, NPNT, NRG1, NRP1, NRP2, NSG1, NT5E, NTM, NUCB1, NUCB2, OLFML2A, OS9, P3H1, P3H2, P4HA1, P4HB, P4HTM, PAM, PCSK1N, PDGFA, PDIA3, PDIA4, PDIA6, PDPN, PEX13, PI3, PIGK, PIGO, PLAU, PLD3, PLOD1, PLTP, PLXNB1, PNPLA6, PODXL, PODXL2, POFUT3, POFUT4, POMC, PPIB, PPM1L, PRCP, PRKCSH, PRNP, PSAP, PTGFRN, PTGS2, PTHLH, PTK7, PTPRA, PTPRF, PTPRG, PTPRZ1, PTTG1IP, PXYLP1, QSOX1, QSOX2, RABGAP1, RABGAP1L, RCN2, RFNG, ROBO1, ROR1, RPN1, RPN2, RRBP1, RTN4RL1, RXYLT1, S1PR1, SBSN, SCAP, SDC1, SDC2, SDC3, SDC4, SDF2L1, SDF4, SDK2, SEL1L, SEL1L3, SELENOS, SELENOT, SEMA3F, SEMA4B, SERINC3, SERPINB2, SERPINE2, SHISA5, SIL1, SLC10A3, SLC1A5, SLC29A1, SLC35B2, SLC38A10, SLC39A1, SLC39A10, SLC39A13, SLC39A6, SLC39A9, SLC4A2, SLC52A3, SLC9A1, SLC9D1, SMIM3, SMO, SMOC1, SORL1, SPINK5, SPINT1, SPINT2, SPOCK1, SPPL3, SPRR1A, SPRR1B, ST3GAL3, ST3GAL4, ST6GAL1, ST6GALNAC1, ST6GALNAC2, STAU1, STIM1, STIMATE, SUCO, SUMF2, SUN1, TACSTD2, TAPBP, TBC1D2, TCTN3, TENM2, TENM3, TFRC, TGFBR2, TGOLN2, THBS1, THBS2, THSD4, TM2D3, TM9SF4, TMCC1, TMED10, TMED2, TMED4, TMEM132A, TMEM154, TMEM161A, TMEM165, TMEM230, TMEM59, TMTC3, TMUB1, TMX4, TNFRSF10B, TNFRSF10D, TNFRSF21, TNFSF10, TP53I13, TPST1, TPST2, TXNDC11, TXNDC15, TXNDC5, UGGT1, UGGT2, ULBP2, ULBP3, UST, UXS1, VCAN, XG, XRCC1, XXYLT1, XYLT1, XYLT2, YIPF3, ZFP90

Column: 41467_2022_33806_MOESM5_ESM.xlsx-GALNT6_TargetList-Gene
Caption: clones of the individual GalNAc-T KOs, were subjected to an isobaric labeling-based quantitative glycoproteomics approach**2**  Supplementary Dataset 2
Genes (44): APP, ARB2A, CALU, CDH3, CNTN1, COL17A1, CTSD, ECM1, EFNB1, EIF2AK3, EPHA1, F11R, FGFR3, GLG1, GSN, HEG1, HSP90B1, IGFBP7, IKBIP, ITGA3, ITGAV, ITPR2, LAMB1, LRP11, MAN1A1, MIA3, MINPP1, NUCB1, P3H2, PTGFRN, PTPRF, RPN2, SDC1, SEL1L, SIL1, SLC38A10, SPINK5, SUMF2, SUN1, TMED2, TNFRSF21, UGGT1, UGGT2, ULBP2
